Paper: PMC11933339 (part 3 of 3)
Source: Rummagene, which extracts columns of genes from supplementary tables. Genes are given as human symbols even where the study used another organism, and not in the table's order.

Column: 42003_2025_7846_MOESM7_ESM.xlsx-Fig_5b-Symbol
Genes (1992): AADAT, AAGAB, AANAT, AARS1, AARS2, AASDH, ABCA13, ABCA6, ABCB10, ABCB6, ABCC10, ABCF2, ABCG2, ABHD11, ABHD2, ABHD3, ABHD5, ABR, ABRACL, ABRAXAS1, ABRAXAS2, ABTB2, ACAD11, ACAD8, ACADM, ACADSB, ACAN, ACBD6, ACHE, ACOT7, ACOT8, ACOX1, ACRBP, ACSL6, ACSM4, ACSS2, ACSS3, ACTL8, ACTN1, ACTR1B, ACTRT3, ADA, ADAM11, ADAM17, ADAMDEC1, ADAMTS10, ADAT1, ADCK1, ADD1, ADGB, ADGRA3, ADGRF1, ADGRF3, ADGRG5, ADI1, ADRB1, AEBP1, AFAP1, AGL, AGMAT, AGPAT4, AGPAT5, AGPS, AGR2, AHCYL2, AIG1, AIMP2, AKAP10, AKR1A1, AKR1E2, ALAD, ALAS1, ALDH16A1, ALDH2, ALDH3A2, ALDH5A1, ALDH9A1, ALDOA, ALG14, ALKBH2, ALKBH3, ALKBH4, ALKBH6, ALPK2, ALPK3, ALPL, ALS2, AMDHD1, AMFR, AMIGO2, AMOTL1, ANAPC4, ANK1, ANKH, ANKRD31, ANKRD42, ANKRD46, ANKZF1, ANXA4, ANXA5, AOC3, AOX1, AP1AR, AP1M1, AP3M2, APBB1, APBB1IP, APC2, APCDD1, APEX1, APIP, APLF, APLP1, APMAP, APOBEC3H, APOL3, APOM, ARFGAP1, ARFGAP2, ARFGEF2, ARFIP1, ARHGAP1, ARHGAP25, ARHGAP32, ARHGEF12, ARHGEF19, ARHGEF39, ARHGEF40, ARL11, ARL4D, ARL6IP1, ARL6IP4, ARMC1, ARMC12, ARMC7, ARMH2, ARMH3, ARMH4, ARPC4, ARRDC5, ARSA, ARSB, ASAP1, ASAP2, ASB8, ASCC1, ASCC2, ASIP, ASNS, ASPHD2, ASZ1, ATF6B, ATG2B, ATG3, ATG4C, ATIC, ATP10D, ATP13A2, ATP2C1, ATP5F1A, ATP6V0A2, ATP6V1A, ATP6V1B2, ATP6V1E2, ATP8B1, ATXN7, ATXN7L3B, AUH, AUTS2, AVEN, AVPI1, AZGP1, AZI2, BAG2, BAIAP2, BAIAP2L1, BBLN, BBOF1, BBS2, BCAR3, BCAS2, BCCIP, BCL10, BCL2L2, BCO2, BDH2, BEGAIN, BEND6, BFAR, BICDL1, BID, BIN2, BIRC2, BLOC1S5, BOC, BOLA3, BPGM, BPI, BPIFB4, BPNT2, BRAP, BRD9, BRIX1, BRME1, BSCL2, BTBD2, BTBD3, BTRC, BUD23, C1GALT1, CAB39L, CABYR, CACNA1B, CACNB3, CACNG4, CACTIN, CADM1, CADM4, CALHM2, CAMK1, CAND2, CAPN14, CAPN5, CAPN7, CARMIL1, CASP6, CASP7, CASP9, CASR, CBARP, CBLIF, CBY1, CC2D1B, CCDC107, CCDC112, CCDC137, CCDC14, CCDC15, CCDC170, CCDC184, CCDC194, CCDC38, CCDC57, CCDC8, CCDC90B, CCDC91, CCDC92, CCM2, CCNG2, CCNY, CCP110, CCRL2, CCS, CCSAP, CCT5, CCZ1, CD1A, CD1D, CD1E, CD200, CD248, CD276, CD300E, CD300LG, CD38, CD46, CD86, CD9, CDC42SE2, CDCA5, CDCA7L, CDH10, CDHR1, CDIN1, CDK5RAP1, CDK7, CDKL4, CDO1, CDPF1, CEBPE, CELA1, CENPB, CENPL, CENPQ, CENPV, CEP162, CEP20, CEP70, CEP72, CEP83, CEP85, CEP89, CERS6, CETN3, CFAP161, CFAP184, CFAP298, CFAP418, CFAP91, CFAP99, CFDP1, CFI, CGAS, CHCHD5, CHD1L, CHGA, CHKA, CHML, CHMP6, CHPT1, CHRAC1, CHRDL2, CHRNA3, CHRNB3, CIAO1, CIITA, CILK1, CINP, CLCA4, CLCN1, CLDN15, CLEC2B, CLEC4A, CLHC1, CLIC1, CLIP1, CLN6, CNOT11, CNPY1, CNPY4, COA8, COG4, COL11A2, COL14A1, COL15A1, COL20A1, COL4A2, COL6A3, COMMD6, COMTD1, COPS3, COPS7B, COPS9, COQ10B, COQ4, COQ6, COQ7, COQ8A, CORO1C, CORO2A, COX19, COX7A2, COX7C, CP, CPA4, CPA5, CPEB3, CPLANE1, CPM, CPNE3, CPNE9, CPOX, CPSF4, CPT2, CPXM2, CRAT, CRBN, CREB5, CREG1, CRIM1, CRIPT, CRYAB, CRYBG2, CRYL1, CSGALNACT1, CSNK1G1, CSPP1, CSRP2, CST7, CSTB, CTNNAL1, CTNND1, CTPS1, CTSA, CTSC, CTSO, CTSS, CWF19L2, CXCL8, CXCR4, CYB5D2, CYB5R2, CYFIP2, CYP27A1, CYP2J2, CYP2R1, DAP3, DAPK1, DARS1, DAXX, DBI, DBNDD2, DBT, DCAF11, DCAF5, DCAF6, DCK, DCLRE1A, DCTN4, DCUN1D4, DDAH2, DDOST, DDR1, DDX19B, DDX27, DECR1, DEGS1, DEGS2, DENND10, DENND1C, DENND2A, DENND2B, DENR, DERA, DGKD, DHCR24, DHRS1, DHX29, DHX32, DHX35, DHX37, DHX9, DIAPH1, DIS3L, DISC1, DLAT, DLG5, DLGAP3, DMAC1, DMRTA1, DNAAF9, DNAH17, DNAH9, DNAJB13, DNAJC12, DNAJC13, DNAJC21, DNAJC27, DNAJC28, DNAJC3, DND1, DNPEP, DOK6, DOP1B, DPEP3, DPH3, DPH6, DPM1, DPP4, DPYSL3, DRC10, DRC9, DSCC1, DTD2, DTNBP1, DUS2, DUS4L, DUSP11, DUSP12, DUSP19, DUSP28, DUSP5, DVL3, DYM, DYNC2I1, DYNC2LI1, DZIP1, E2F2, EAF2, EAPP, EBF3, EBF4, EBNA1BP2, EBPL, ECHDC1, ECHDC3, ECI1, ECM1, EEA1, EEF2KMT, EFEMP1, EGFL8, EHBP1, EHHADH, EI24, EIF2AK1, EIF2B1, EIF2B2, EIF2D, EIF3M, EIF4E2, EIF4EBP1, EIF4ENIF1, ELK4, ELL3, ELP1, ELP2, EMC1, EMILIN1, EMP2, ENAM, ENOPH1, ENOSF1, ENPP4, ENPP5, ENTPD4, ENTPD6, ENTPD8, EPN2, EPS15L1, ERAP1, ERAP2, ERCC3, ERCC4, ERCC6, EREG, ERGIC3, ERH, ERICH1, ESR1, ETFB, ETFBKMT, EVPL, EXO5, EXOC3, EXOC3L4, EXOSC10, EXT2, EXTL1, EXTL2, EXTL3, EYA3, FAABTP, FABP2, FABP3, FADS1, FADS6, FAHD2A, FAM107A, FAM111B, FAM114A1, FAM114A2, FAM149B1, FAM161B, FAM163A, FAM167A, FAM168B, FAM170B, FAM171A1, FAM174A, FAM184A, FAM184B, FAM185A, FAM229B, FAM32A, FAM3C, FAM43A, FAM76A, FAN1, FANCC, FANCM, FASN, FASTKD1, FASTKD2, FAT1, FAT2, FBF1, FBH1, FBLIM1, FBN1, FBXL19, FBXL8, FBXO15, FBXO24, FBXO4, FBXO9, FBXW8, FCER1A, FCSK, FDPS, FECH, FER, FER1L5, FGD5, FGD6, FGL1, FHAD1, FHIP1A, FHIP2A, FHOD1, FIG4, FIS1, FKBP14, FKBP15, FKRP, FKTN, FLACC1, FLVCR2, FLYWCH1, FMNL2, FMO5, FNBP1, FOXJ3, FRMD4A, FRMD8, FRZB, FSD1L, FTO, FUCA1, FXYD5, FXYD6, FYRD1, FZD4, GABBR1, GALNT1, GALNT10, GALNT11, GALNT3, GALNTL5, GANAB, GARIN2, GARRE1, GART, GATAD1, GATD3, GBA1, GBP5, GBP6, GCGR, GCK, GCLC, GCNT4, GCSAM, GEN1, GET1, GGA2, GGPS1, GGT5, GHSR, GIMAP4, GIMAP5, GIMAP7, GIMAP8, GINS3, GJB6, GLB1, GLDC, GLG1, GLIPR2, GLO1, GLOD4, GLP1R, GLRX5, GLS, GLYCTK, GMPS, GNA14, GNB5, GNE, GNG10, GNPDA1, GOLM2, GOLPH3L, GOSR2, GOT1L1, GPANK1, GPATCH4, GPD1L, GPHN, GPLD1, GPN1, GPNMB, GPR141, GPR160, GPR179, GPRC5B, GPSM2, GPT2, GPX7, GRAMD1B, GRAMD2B, GRB10, GRIN3A, GRIP2, GRK4, GRTP1, GRWD1, GSDMA, GSDMB, GSTA4, GSTK1, GSTM3, GSTO1, GSTO2, GSTP1, GSTT1, GTF2A1, GTF2E2, GTF2F2, GTF3C1, GTF3C3, GTPBP10, GTPBP2, GTPBP4, GUCY1B1, GUCY2C, GUF1, GZF1, GZMM, H2BC4, H2BC5, HAAO, HACD4, HACE1, HACL1, HADHA, HARS2, HAS3, HAVCR2, HDC, HDDC2, HDGFL3, HDHD2, HDHD3, HEATR9, HEBP1, HEBP2, HECTD4, HELB, HELQ, HEXB, HIBCH, HID1, HLF, HLTF, HMGCR, HMGCS2, HMOX2, HOMER2, HOOK1, HPF1, HPS4, HPSE, HRH2, HS3ST1, HSD11B1L, HSD17B13, HSD17B3, HSD17B4, HSF2BP, HSF4, HSPA1A, HSPB6, HSPBAP1, HSPG2, HTR1B, HTRA4, HUS1, IAH1, IARS2, ICA1, ICE1, IDE, IDNK, IFI27, IFI27L2, IFI30, IFNAR1, IFNLR1, IFT38, IFT52, IFT54, IFT81, IFT88, IGFLR1, IGFN1, IKBIP, IL10, IL12RB1, IL12RB2, IL18BP, IL18R1, IL1A, IL1R1, IL1R2, IL1RAP, IL21, IL32, ILDR2, ILK, IMMP1L, INIP, INKA2, INSYN1, INTS14, INTS2, INTS7, IPO5, IPO7, IQANK1, IQCC, IQCK, IQSEC3, IRAK4, ISCA2, ITGA3, ITGAD, ITGAX, ITGB1BP1, ITGB2, ITGB4, ITGB5, ITPK1, IZUMO2, JAKMIP1, JAM2, JAM3, KANSL1L, KAT14, KAT2B, KATNBL1, KBTBD8, KCNA6, KCNH3, KCNIP2, KCNJ1, KCNK17, KCNMB3, KCNN1, KCNN3, KCNS1, KCP, KCTD18, KCTD19, KDM1A, KDM8, KDR, KGD4, KIAA1191, KIF13A, KIF17, KIF23, KIF24, KIF27, KIF7, KIFC3, KIR3DL2, KIR3DS1, KIRREL3, KLF1, KLF13, KLHL2, KLHL21, KLHL27, KLHL33, KLHL35, KLHL36, KLHL42, KLRF1, KLRF2, KLRG1, KLRK1, KMO, KMT5B, KNTC1, KPNA5, KPNA7, KRABD3, KREMEN1, KRI1, KRT23, KXD1, L3HYPDH, LAIR1, LAMC1, LANCL1, LATS2, LCTL, LDAF1, LEMD2, LEO1, LEPROTL1, LGALS12, LGALS9, LGALSL, LHFPL4, LHFPL5, LIMS2, LINS1, LMAN2L, LMBR1L, LMF2, LMO4, LMTK3, LNP1, LNX2, LONRF1, LOX, LOXL4, LPAR3, LPIN3, LPL, LRAT, LRATD1, LRFN3, LRIG1, LRP11, LRRC1, LRRC20, LRRC42, LRRC51, LRRC61, LRRC74B, LRRC8B, LRRFIP1, LRRN4CL, LSG1, LSM5, LTA4H, LTBP3, LTBP4, LTO1, LUC7L3, LY6D, LY6G6F, LY86, LY9, LYAR, LYPD8, LYPLA1, LYRM7, LYST, LYZ, LZTR1, MAD1L1, MAEA, MALSU1, MANBA, MAP3K8, MAP4K3, MAP4K5, MAP6D1, MAPK15, MAPKAPK5, MAPRE2, MAPRE3, MARK2, MARVELD2, MAST4, MATN3, MBOAT1, MCAM, MCM3AP, MCMDC2, MCTP1, MCU, MCUB, MCUR1, MDM2, MDP1, ME3, MECR, MED20, MED23, MED27, MED28, MED6, MED7, MEGF9, MET, METRN, METTL13, METTL14, METTL21A, METTL22, METTL27, METTL6, MFF, MFSD11, MFSD2B, MFSD6, MGAM, MGARP, MGAT4A, MICAL1, MICU2, MIDEAS, MIGA1, MLC1, MLH1, MLKL, MLYCD, MMAA, MMADHC, MMP15, MMP3, MMUT, MNMIP1, MOB3A, MOB3C, MOCOS, MOG, MON2, MORN3, MORN4, MOSPD3, MOV10L1, MPHOSPH8, MPND, MPP2, MPP7, MPPE1, MPST, MRAS, MRE11, MREG, MRI1, MRM1, MRM2, MRNIP, MROH8, MRPL17, MRPL21, MRPL22, MRPL32, MRPL46, MRPL47, MRPL49, MRPL51, MRPL55, MRPL57, MRPS11, MRPS15, MRPS25, MRPS27, MRPS35, MRPS9, MRS2, MRTFB, MS4A8, MSMB, MT1A, MTA3, MTARC1, MTARC2, MTBP, MTHFD2L, MTMR3, MTPAP, MTRES1, MTRR, MTUS1, MUS81, MVK, MX1, MYBPH, MYCBPAP, MYCL, MYG1, MYH14, MYH3, MYL12A, MYL12B, MYLK4, MYO19, MYO1A, MYO1D, MYO5A, N4BP2L2, N4BP3, NAAA, NAALAD2, NAIF1, NANP, NAPEPLD, NAT10, NCAPD2, NCBP2, NCF2, NDST1, NDST2, NDUFA10, NDUFA2, NDUFAB1, NDUFAF1, NDUFV2, NEDD1, NEIL2, NEK1, NEK11, NEMP2, NEU1, NEU3, NEUROD4, NFATC3, NFU1, NFX1, NHLRC3, NHSL3, NIBAN3, NIPA2, NIPAL1, NIPAL2, NIPSNAP2, NIPSNAP3A, NKAPL, NKD2, NLE1, NLRP1, NME2, NMNAT1, NMRAL1, NMT2, NMUR1, NOL12, NOL3, NOL6, NOL7, NOP9, NOPCHAP1, NOS3, NPC1, NPHP1, NPTN, NRAP, NRGN, NRN1, NRP1, NSA2, NSMCE4A, NSMF, NSUN3, NT5DC2, NT5DC3, NUBPL, NUCLEOLIN, NUDCD1, NUDT16, NUDT19, NUDT4, NUGGC, NUMBL, NUP107, NUP155, NUP42, NXN, OAT, OBI1, OCEL1, OCIAD2, ODAD4, OGFOD1, OGFRL1, OGG1, OLIG2, OMA1, OOSP2, OR11A1, OR2H1, OR2W1, ORC3, ORC6, OSBPL11, OSBPL3, OSBPL6, OSER1, OSGIN2, OSTF1, OTOA, OTOP1, OTUD3, OTUD7B, OTULINL, OXA1L, OXSM, P2RX5, P2RX7, P2RY1, P4HB, PACS2, PACSIN2, PADI2, PAK2, PAK6, PALB2, PALM2AKAP2, PALS1, PANK2, PAPLN, PAPSS1, PAQR4, PARD6B, PARG, PARN, PARP1, PARP4, PARVB, PBX4, PBXIP1, PCBD1, PCBD2, PCDH8, PCDHA13, PCDHGA2, PCED1B, PCK2, PCNP, PCNX1, PDAP1, PDC, PDCD6IP, PDE2A, PDE5A, PDHB, PDHX, PDLIM7, PDPR, PDSS2, PDZRN3, PEA15, PELI2, PEMT, PEPD, PEX3, PEX5, PEX6, PFAS, PFDN4, PFKFB2, PFKP, PGA5, PGBD1, PGBD2, PGGT1B, PHACTR1, PHETA2, PHGDH, PHKG1, PHLDA1, PHYH, PHYKPL, PICK1, PIGK, PIGL, PIGM, PIGR, PIGS, PIGV, PIH1D1, PIK3R2, PIK3R3, PINK1, PITRM1, PIWIL2, PKIB, PKMYT1, PKN2, PKP2, PKP4, PLA2G12A, PLAU, PLCB4, PLCD1, PLCXD2, PLEKHA5, PLEKHB2, PLEKHG2, PLEKHJ1, PLEKHM2, PLPP2, PLPP3, PLPPR5, PLSCR2, PLXND1, PM20D1, PM20D2, PMAIP1, PMEPA1, PMPCB, PNLDC1, PNMA8A, PNPLA1, PNPLA7, PODNL1, PODXL, POGK, POLD3, POLDIP2, POLN, POLR1F, POLR1H, POLR2K, POLR3A, POLR3C, POMGNT1, PPA2, PPFIA1, PPFIA4, PPFIBP1, PPIF, PPP1R11, PPP1R15A, PPP1R15B, PPP1R1B, PPP1R3E, PPP2R3A, PPP2R5C, PPP4R3B, PPT2, PRDX2, PRDX3, PRELID2, PRIMPOL, PRKCD, PRKCI, PRKCZ, PRKDC, PRMT7, PRMT9, PROC, PROKR1, PROSER1, PROSER2, PROSER3, PRR7, PRSS22, PSMB5, PSMC1, PSMD5, PSMD6, PSME4, PSMG1, PSMG4, PSTPIP2, PTER, PTGDR2, PTGES2, PTGIR, PTGR1, PTP4A2, PTP4A3, PTPDC1, PTPN21, PTPRR, PUS1, PWP1, PWP2, PYCARD, PYGO1, PYROXD1, QPCT, QTRT1, RAB12, RAB14, RAB17, RAB21, RAB23, RAB27B, RAB2A, RAB39A, RAB3GAP1, RAB4A, RAB6B, RABEPK, RABGAP1L, RAD1, RAD51D, RAD9A, RAET1G, RALBP1, RALGPS2, RAP2A, RAP2B, RAPGEF2, RARB, RARS1, RASAL2, RASD2, RASSF2, RB1, RBM19, RBM20, RBM23, RBM25, RBM4B, RCAN1, RCBTB2, RCCD1, RCHY1, RCL1, RCN1, RDH13, RDH14, RDH8, REC114, RELT, REPIN1, RESF1, RFC2, RFT1, RFTN2, RGL2, RGS10, RGS2, RGS20, RHCG, RHOBTB2, RHOT1, RIC3, RINL, RIOK1, RIPK1, RIT1, RLBP1, RMC1, RMDN1, RMND5B, RNASE13, RNASE4, RNASEH1, RNASEL, RNF121, RNF135, RNF14, RNF141, RNF144B, RNF146, RNF170, RNF207, RNF214, RNF39, RO60, RPA1, RPF1, RPF2, RPH3A, RPH3AL, RPL12, RPP14, RPS23, RPS6KA5, RPS6KB1, RPS6KL1, RPS9, RPUSD4, RRP12, RRP1B, RRP8, RSBN1L, RSPH10B, RSPH9, RSPO1, RTCA, RUNDC1, RUNDC3B, RUNX1T1, RUSC1, S1PR3, SACK1H, SACS, SAFB2, SAMHD1, SAP130, SAPCD1, SARDH, SARM1, SARS2, SAT2, SAXO6, SBF2, SBNO1, SCARB2, SCN11A, SCN3A, SCN4A, SCPEP1, SCRN3, SCYL3, SDCCAG8, SDF2, SDHAF3, SDHAF4, SDHC, SEC14L1, SEC14L2, SEC14L4, SEC16B, SEC22A, SEC61A2, SELENOM, SELENOP, SELENOT, SELP, SEMA5B, SEPTIN10, SEPTIN9, SERPINB6, SERPINB9, SESN2, SETD4, SETD6, SETX, SEZ6, SF3B6, SFMBT2, SFT2D1, SFXN1, SFXN4, SGCA, SGO2, SH2D7, SH3BGRL3, SH3PXD2A, SHANK3, SHB, SHF, SHISA8, SHISAL2A, SIAE, SIK3, SIRAL2, SIRPB1, SIRT2, SIRT5, SLC13A3, SLC14A1, SLC15A4, SLC16A3, SLC16A9, SLC17A7, SLC19A2, SLC1A4, SLC1A5, SLC20A1, SLC20A2, SLC22A15, SLC22A5, SLC24A3, SLC25A11, SLC25A17, SLC25A27, SLC25A29, SLC25A30, SLC25A44, SLC25A46, SLC27A1, SLC27A4, SLC29A2, SLC29A4, SLC2A10, SLC31A1, SLC35A5, SLC36A1, SLC36A4, SLC37A1, SLC38A11, SLC39A11, SLC39A14, SLC39A6, SLC43A3, SLC46A1, SLC49A3, SLC4A8, SLC5A11, SLC66A3, SLC6A15, SLC6A16, SLC7A6, SLC7A6OS, SLC9A5, SLF2, SLIRP, SLX4IP, SLX9, SMAD6, SMARCA4, SMARCAL1, SMARCD2, SMCO4, SMG8, SMIM11, SMIM15, SMIM17, SMIM19, SMPD2, SMPD3, SMPDL3B, SNAPC5, SNPH, SNTA1, SNTB1, SNX1, SNX10, SNX16, SNX5, SNX8, SNX9, SOBP, SOCS4, SOD3, SORBS1, SORT1, SP140L, SP2, SP4, SPA17, SPACA7, SPART, SPATA20, SPATA21, SPATA6, SPATS2, SPINDOC, SPIRE1, SPMIP6, SPTAN1, SPTLC2, SPTSSA, SQOR, SRBD1, SRR, SS18L2, SSR1, ST3GAL1, ST3GAL4, STAC2, STAP1, STARD6, STARD9, STK3, STON1, STON2, STRADA, STRADB, STX11, STX1A, STX6, STYX, SUCLG2, SVIL, SVIP, SYCP3, SYDE1, SYNDIG1L, SYNJ1, SYNJ2, SYT3, SYT4, SYT5, SYT7, TAB1, TADA1, TADA3, TAF1B, TAF1C, TAF4, TAF6L, TANC1, TANGO6, TAP2, TARBP2, TARP, TARS3, TASOR, TATDN3, TBC1D1, TBC1D15, TBC1D31, TBC1D5, TBCB, TBCCD1, TBCE, TBCEL, TCP11L2, TDRD9, TEAD3, TELO2, TENT4A, TEPSIN, TERT, TEX12, TEX14, TEX2, TEX264, TFAP2C, TFB1M, TFCP2, TFEB, TFF2, TGFB2, THAP12, THAP4, THAP9, THOC7, THRB, THUMPD2, TIFA, TIGD2, TIMM44, TIPE3, TJAP1, TJP1, TJP2, TKTL2, TLDC2, TLE2, TLE4, TLE5, TLE6, TLK1, TLR10, TLR4, TLR6, TLX2, TM7SF2, TMCO4, TMEM109, TMEM119, TMEM121, TMEM126B, TMEM128, TMEM132B, TMEM151A, TMEM161A, TMEM161B, TMEM169, TMEM176A, TMEM176B, TMEM177, TMEM179, TMEM205, TMEM216, TMEM225B, TMEM232, TMEM235, TMEM237, TMEM243, TMEM248, TMEM267, TMEM273, TMEM35B, TMEM42, TMEM51, TMEM63A, TMEM64, TMEM67, TMEM69, TMEM70, TMEM71, TMEM86A, TMEM87B, TMEM9, TMEM94, TMEM97, TMPRSS3, TMPRSS9, TMT1A, TMX1, TNFAIP2, TNFRSF4, TNR, TOMM7, TOP2B, TOR1B, TP53I13, TP53I3, TP53RK, TPP2, TPPP, TPRN, TPST2, TRAK1, TRAP1, TRAPPC10, TRAPPC13, TRAPPC6B, TRAPPC9, TREM1, TREM2, TREML2, TRIM10, TRIM15, TRIM16, TRIM2, TRIM36, TRIM38, TRIM41, TRIM45, TRIM5, TRIM52, TRIM59, TRIM6, TRIM66, TRIM7, TRIO, TRIOBP, TRIQK, TRIT1, TRMT10B, TRMT5, TRPC1, TSC22D4, TSEN54, TSLIG3C, TSNARE1, TSPAN1, TSPAN32, TSPAN4, TTC13, TTC22, TTC23L, TTC28, TTC7B, TTF2, TTL, TTLL5, TTLL9, TTYH1, TTYH2, TTYH3, TUB, TUBA1C, TUBE1, TUBGCP3, TUFT1, TULP3, TULP4, TUT1, TXLNA, TXNDC16, TXNDC9, TXNRD1, UAP1, UBA5, UBAC2, UBAP2, UBC, UBD, UBE2Q2, UBE3B, UBE3C, UBR2, UBXN8, UCHL3, UCMA, UFL1, UFM1, UGGT2, UGT8, UHRF1, UNC119, UNC50, UNC5A, UNC93A, UNG, UNKL, UPF1, UQCRC2, UROS, USE1, USO1, USP33, USP40, USP42, USP48, USP5, USP54, USP6NL, USPL1, UST, VAC14, VAMP5, VAMP8, VAPB, VARS2, VASH1, VCL, VDAC1, VEGFC, VMAC, VOPP1, VPS16, VPS18, VPS26A, VPS26B, VPS37B, VPS37D, VPS51, VPS52, VRK1, VRK3, VSIG2, VSTM2L, VSX1, VTI1B, VWA3B, VWA5A, VWA7, VWCE, VXN, WARS2, WBP1L, WDFY1, WDFY2, WDR17, WDR18, WDR31, WDR73, WDR76, WDR83OS, WEE1, WFS1, WNT5A, WRN, WRNIP1, WSCD1, XRCC1, XRCC2, XRCC5, XRCC6, XRRA1, XXYLT1, XYLB, YBEY, YPEL5, ZAN, ZBTB24, ZBTB48, ZBTB8B, ZC3H8, ZCCHC17, ZCCHC4, ZDHHC4, ZFAND1, ZFAND5, ZFP57, ZFYVE16, ZKSCAN2, ZNF106, ZNF177, ZNF184, ZNF202, ZNF205, ZNF23, ZNF268, ZNF277, ZNF287, ZNF3, ZNF317, ZNF322, ZNF326, ZNF329, ZNF365, ZNF382, ZNF410, ZNF45, ZNF470, ZNF496, ZNF550, ZNF613, ZNF621, ZNF639, ZNF644, ZNF677, ZNF684, ZNF70, ZNF774, ZNF775, ZNF786, ZNF8, ZNF93, ZNG1A, ZNHIT1, ZNHIT3, ZRANB3, ZSCAN12, ZSCAN26, ZSCAN31, ZSWIM9, ZUP1, ZWILCH, ZWINT

Column: 42003_2025_7846_MOESM7_ESM.xlsx-Fig_5c-Symbol
Genes (1199): AARS2, ABCA13, ABCA5, ABCA6, ABCA9, ABCC6, ABHD5, ABRACL, ABRAXAS1, ACADSB, ACHE, ACSM4, ACSS3, ADA, ADAM11, ADAM17, ADAMDEC1, ADAMTS10, ADD1, ADD3, ADGRA3, ADIRF, ADK, AFAP1, AFAP1L2, AGAP2, AGMAT, AIG1, AIMP2, AK8, AKAP10, AKR1A1, AKR1E2, ALAD, ALAS1, ALDH16A1, ALDH2, ALG14, ALKBH3, ALKBH6, ALPK1, ALPK3, ALPL, AMBRA1, AMDHD1, AMFR, AMIGO2, AMOTL1, ANAPC4, ANK1, ANKRD23, ANKRD33B, ANKRD37, ANKRD42, ANKRD54, ANKRD6, AOX1, AP1AR, APBB1, APC2, APIP, APLF, APLP1, APMAP, APOL3, APOM, ARG2, ARHGAP1, ARHGAP32, ARHGEF12, ARHGEF17, ARHGEF19, ARHGEF39, ARHGEF40, ARL11, ARL4A, ARMC9, ARMH2, ARPIN, ARRB1, ARSB, ASB5, ASB8, ASCC2, ASNS, ASPH, ATG4C, ATP1A3, ATP2C1, ATP2C2, ATP6V0A2, ATP6V0E1, ATP6V1E2, ATP8B1, AUTS2, AVEN, AZI2, BACH2, BAG2, BAIAP2, BAIAP2L1, BBLN, BBS2, BBS7, BCCIP, BCL10, BCO2, BDH2, BFAR, BFSP1, BICDL1, BIVM, BMP4, BOLA3, BPI, BPIFB4, BRAP, BRD9, BRINP2, BRIX1, BRME1, BSCL2, BTBD2, BTD, BTN1A1, BTRC, C1GALT1, C1QL3, C21orf140, CA9, CAB39L, CACNA1B, CACNB3, CACNG4, CADM1, CALHM2, CAPN14, CAPN5, CAPN7, CAPRIN2, CASP6, CASP9, CASR, CBARP, CBLIF, CBR4, CBY1, CCDC107, CCDC126, CCDC137, CCDC14, CCDC152, CCDC170, CCDC18, CCDC184, CCDC3, CCDC38, CCDC57, CCL16, CCNL1, CCP110, CCS, CD1A, CD1D, CD200, CD276, CD300H, CD300LG, CD38, CD46, CDHR1, CDIN1, CDK5RAP1, CDK5RAP3, CDO1, CDON, CELA1, CENPQ, CEP162, CEP192, CEP83, CEP85, CEP89, CFAP184, CFAP91, CHCHD5, CHD1L, CHGA, CHGB, CHMP6, CHPT1, CHST10, CIAO3, CIITA, CILK1, CINP, CIRSR, CITED4, CIZ1, CKAP4, CLCA4, CLCN1, CLDN15, CLEC17A, CLEC1A, CLEC2B, CLEC4A, CLIP1, CNGA1, CNGA3, CNKSR1, CNNM3, CNOT11, COA1, COA8, COL15A1, COLGALT1, COMTD1, COQ4, COQ6, CORO1C, CORO2A, COX7B2, COX7C, CPA5, CPAP, CPLANE1, CPM, CPNE3, CPNE9, CPT2, CPXM2, CRBN, CREG1, CRYBG2, CRYZ, CSNK1A1, CSPP1, CST7, CTC1, CTH, CTNNAL1, CTSA, CTSH, CTSO, CXCL13, CXCL8, CYB5D2, CYB5R2, CYP27A1, CYP2J2, DAB2IP, DBI, DBNDD2, DBNL, DBT, DCTD, DCTN2, DDX1, DDX19B, DECR1, DEGS2, DENND10, DENND1A, DENND6A, DERA, DGKD, DHCR24, DHRS4, DHRS7B, DHX29, DHX32, DHX35, DHX37, DHX58, DIS3L, DMAC1, DMRTA1, DNAAF9, DNAH9, DNAJC12, DNAJC13, DNAJC16, DNAJC28, DNAJC3, DOK6, DOP1B, DPP4, DRC10, DRC9, DTD2, DUS4L, DUSP11, DUSP12, DYM, DYNC2I1, DYRK4, DZIP1, EAPP, EBF3, EBF4, EBPL, ECHDC1, ECHDC3, ECI1, ECM1, EEF1A1, EEF2KMT, EFHC1, EFNA1, EFNA2, EGFL8, EIF2AK1, EIF2B2, EIF2B4, EIF3D, EIF3M, EIF4ENIF1, ELFN2, ELL3, ELN, EMC1, EMC4, EMP2, ENAM, ENG, ENOPH1, ENTPD4, ENTPD8, EPB41L3, EPN2, ERAL1, ERAP1, ERAP2, ERCC3, ERCC4, ERCC5, ERCC6, ERH, ERICH1, ESR1, ETFBKMT, EVPL, EXOC3L4, EXOSC10, EXTL1, EXTL2, EXTL3, FAABTP, FABP2, FADS6, FAF2, FAHD2A, FAIM2, FAM111B, FAM114A2, FAM149A, FAM163A, FAM171A1, FAM216B, FAM32A, FANCC, FANCI, FARP1, FASTKD1, FASTKD2, FAT1, FAT2, FBF1, FBLIM1, FBN1, FBXL19, FBXO24, FBXO40, FBXW8, FCGRT, FCSK, FDPS, FDX1, FECH, FER1L5, FERMT3, FGFR1, FGL1, FH, FHAD1, FHIP1A, FHOD1, FIS1, FKBP15, FLACC1, FLVCR2, FLYWCH1, FNBP1, FOCAD, FRZB, FSD1L, FSD2, GABBR1, GALNT1, GALNT10, GALNT11, GALNT2, GALNTL5, GARRE1, GATD3, GBA1, GBP4, GBP5, GCSAM, GEN1, GGA2, GIMAP4, GIMAP5, GIMAP7, GLB1L2, GLDC, GLO1, GLOD4, GLUL, GLYCTK, GNA14, GOLM2, GPANK1, GPM6A, GPN1, GPSM2, GPT2, GPX7, GRB10, GRIN3A, GSN, GSTA4, GSTM3, GSTO1, GSTT1, GTF2A1, GTF2E2, GTPBP2, GTPBP4, GUCY1B1, GYPB, H2BC4, HAAO, HACD4, HACE1, HACL1, HACL2, HADHA, HADHB, HARS2, HCLS1, HCN3, HDDC2, HEATR5A, HEATR9, HECTD4, HEXB, HLF, HMOX2, HOMER2, HPS4, HPSE, HRH4, HSD11B1L, HSD17B13, HSD17B3, HSF2BP, HSF4, HSPA1A, HSPBAP1, HTR1B, HUS1, IAH1, ICA1, IDNK, IFI27, IFI27L2, IFI30, IFI44L, IFNAR1, IFT38, IFT88, IHO1, IL18BP, IL1A, IL32, IMP4, IMPACT, IMPDH1, INSYN1, INTS14, INTS7, IPO13, IQANK1, IQCK, ITGA3, ITGAD, ITGAX, ITGB1BP1, ITPK1, IVNS1ABP, IZUMO2, JAM2, JAM3, KASH5, KATNA1, KCNA6, KCNIP2, KCNJ1, KCNJ2, KCNK10, KCNMB3, KCNS1, KCTD14, KCTD18, KCTD6, KIAA1191, KIF13A, KIF17, KIF23, KIF27, KIF7, KIFC3, KIR3DL2, KLHL21, KLHL33, KLHL36, KLHL8, KLK7, KLRF2, KLRG1, KNOP1, KPNA7, KRABD2, KRABD3, KRT23, L3HYPDH, LACC1, LAIR1, LATS2, LCTL, LDAF1, LEAP2, LEO1, LEPROTL1, LGALS12, LHFPL2, LIG3, LIMS2, LINS1, LMAN2L, LMF2, LNX1, LNX2, LOXL4, LPIN2, LRATD1, LRG1, LRP11, LRRC20, LRRC34, LRRC42, LRRC51, LRRC61, LRRC73, LRRN4CL, LTA4H, LTBP3, LTBP4, LY6G6F, LY86, LY9, LY96, LYPD8, LYPLA1, LYRM7, LYST, MAD1L1, MAGEF1, MALSU1, MAN2C1, MANBA, MANSC1, MAP2K2, MAP3K20, MAP3K8, MAPRE2, MAPRE3, MARVELD2, MCM10, MCM2, MCM3AP, MCMDC2, MCUB, MDC1, MED23, MED28, MED6, MED7, MEGF9, METTL21A, MFSD11, MFSD2B, MGARP, MGST2, MICAL1, MICAL2, MICAL3, MICU2, MIGA1, MKRN2, MLPH, MMAA, MMADHC, MMP3, MOB3B, MOG, MORN3, MORN4, MPP2, MPP7, MPST, MREG, MRM1, MRM2, MRM3, MRNIP, MRPL22, MRPL32, MRPL47, MRPL49, MRPL51, MRPL55, MRPS11, MRPS15, MRPS22, MRPS31, MRPS35, MSH3, MSI1, MT1E, MTARC2, MTERF2, MTPAP, MTR, MTUS1, MX1, MYCL, MYG1, MYH11, MYL12B, MYO1A, MYO7B, N4BP2L2, N4BP3, NAAA, NAALAD2, NAIF1, NANOS1, NAPB, NAPEPLD, NCBP1, NCBP2, NCR3, NDST1, NDUFA10, NDUFA2, NDUFAF1, NDUFV2, NECAP2, NEK1, NEMP2, NETO2, NEU3, NFU1, NFX1, NGLY1, NIBAN3, NIPA2, NKAPL, NKD2, NLE1, NLRP1, NMRAL1, NMT2, NMUR2, NOL12, NOP9, NOPCHAP1, NOS3, NPTN, NRAP, NRGN, NSA2, NSMCE4A, NSUN3, NT5DC3, NT5M, NUFIP1, NUP210L, NUP37, NUP42, NXN, OAZ2, OBI1, OGFOD1, OGFRL1, OOSP2, OR2W1, OR5B2, ORC5, OSBPL11, OSBPL6, OTOP1, OTUD7B, OXA1L, P2RX5, P2RY1, PACRGL, PALB2, PALM2AKAP2, PANX1, PAPLN, PAPSS2, PAQR4, PARG, PARN, PATL1, PCBD1, PCDHGA2, PCNX4, PCOLCE, PCTP, PDC, PDCD11, PDE5A, PDHX, PDLIM7, PDZRN3, PEA15, PEMT, PEPD, PES1, PEX11B, PEX26, PEX3, PFAS, PFKFB2, PFKP, PFN2, PGD, PHACTR1, PHETA2, PHGDH, PHYKPL, PI4KA, PICK1, PIGK, PIGM, PIGP, PIGR, PIGS, PIGV, PINK1, PITRM1, PIWIL2, PKMYT1, PKN2, PKP2, PLA2G6, PLA2G7, PLCXD2, PLEKHG1, PLEKHG7, PLPP3, PLSCR2, PLXNB1, PLXNB2, PNLDC1, PNPLA1, PODXL, POFUT3, POGK, POLD3, POLN, POLQ, POLR1F, POLR2K, POLR3A, POLR3C, POP1, PPFIA2, PPFIA4, PPFIBP1, PPID, PPIF, PPP1R15A, PPP1R1B, PPP2R3A, PPP4R3B, PRDM10, PRDX3, PRELID2, PRIMPOL, PRKCA, PRKCI, PRKDC, PRMT9, PROC, PROKR1, PROSER1, PROSER3, PRSS1, PSMD5, PTCD3, PTER, PTGDR2, PTGR1, PTGR3, PTPRR, PYCARD, QPCT, RAB11FIP5, RAB19, RAB21, RAB42, RAB6B, RABEPK, RACGAP1, RAD1, RAD51D, RAD9A, RAET1G, RAP2A, RARB, RASA3, RASD2, RBBP5, RBPMS2, RDH8, REPIN1, RFC5, RFK, RFT1, RFTN2, RGS2, RHOT1, RIC3, RILPL2, RINL, RLBP1, RMDN1, RNASE13, RNF135, RNF14, RNF141, RNF144B, RNF207, RNF214, RNF24, RNF39, RO60, RPP14, RPP30, RPS23, RPS3A, RPS6KA5, RPS6KL1, RPUSD4, RRP12, RRP8, RSPH10B, RSPH9, RSPO1, RTCA, RTN4RL1, RUFY1, RUNX1T1, RUSC1, SACS, SAMD1, SAPCD1, SARM1, SAT2, SAXO6, SBF2, SCARB2, SCN3A, SCNN1D, SCRN3, SCYL3, SDCCAG8, SDHAF3, SDHAF4, SDHC, SEC14L1, SEC22A, SELENOM, SELENOP, SETMAR, SFMBT2, SFXN4, SGO2, SGSM3, SHB, SHF, SHISAL2A, SIAE, SIGLEC5, SIK3, SIRAL2, SIRPB1, SIRT2, SKIC2, SKIL, SLAMF1, SLC14A1, SLC15A4, SLC16A3, SLC17A7, SLC19A2, SLC1A1, SLC1A4, SLC20A2, SLC23A3, SLC25A11, SLC25A17, SLC25A35, SLC25A45, SLC27A4, SLC2A10, SLC30A1, SLC35A5, SLC35E3, SLC36A4, SLC37A1, SLC37A3, SLC38A11, SLC38A6, SLC39A11, SLC39A6, SLC39A9, SLC3A1, SLC46A1, SLC66A3, SLC67A1, SLC6A15, SLC6A16, SLIRP, SLTM, SLX4IP, SMG6, SMIM11, SMIM15, SMIM17, SMIM19, SMPD2, SMPDL3B, SMYD2, SNAI1, SNRPA1, SNX8, SNX9, SOBP, SOD3, SP2, SPA17, SPACA7, SPAG4, SPART, SPATA7, SPDYA, SPHK2, SPICE1, SPMAP2, SPTAN1, SPTSSA, SQOR, SRBD1, SS18L2, SSR1, SSTR2, STAC2, STAP1, STEAP2, STON2, STRADA, STYX, SULT1C4, SUMF2, SUPV3L1, SVIL, SVIP, SYCP2, SYCP3, SYDE1, SYMPK, SYNDIG1L, SYNJ2, SYT3, SYT5, SYT7, TAB1, TACC1, TADA3, TAF1B, TAF1C, TAF4, TANGO6, TARP, TARS3, TBC1D15, TBC1D17, TBC1D8, TBCB, TBCE, TDP1, TDRD9, TENM4, TENT4B, TENT5C, TEX12, TFAP2C, TFB1M, TFDP2, TGFB2, THAP4, THOC7, THRB, THUMPD2, TIE1, TIGD2, TIPIN, TJAP1, TKFC, TLE4, TLK1, TLR3, TLR4, TLR6, TM7SF2, TMEM109, TMEM114, TMEM119, TMEM132A, TMEM150B, TMEM169, TMEM176B, TMEM205, TMEM216, TMEM225B, TMEM232, TMEM235, TMEM248, TMEM267, TMEM43, TMEM51, TMEM86A, TMEM97, TMOD3, TMPRSS3, TMPRSS6, TMPRSS9, TMT1A, TMX4, TNFAIP6, TNFRSF21, TNK1, TOR1A, TP53I13, TP53I3, TP53RK, TPRN, TPST2, TRAP1, TRAPPC10, TRAPPC13, TRAPPC6B, TREM1, TREM2, TREML2, TRIM10, TRIM14, TRIM16, TRIM38, TRIM41, TRIM45, TRIM5, TRIM52, TRIM59, TRIM6, TRIM66, TRIM7, TRIO, TRIOBP, TRIT1, TRMT10B, TRMT5, TSPAN1, TSPAN15, TSSC4, TTC17, TTC28, TTC3, TTC9C, TTLL1, TTLL5, TTLL9, TUBA1C, TUBD1, TUFT1, TULP3, UBA5, UBAP2, UBE2N, UBE3B, UBE3C, UBXN10, UFM1, UGCG, UGGT2, UGT8, UNC119, UNC50, UNC5A, UNC93A, URB1, UROS, USE1, USP33, UTP25, UTP6, UXS1, VAMP5, VAMP8, VASH1, VCAM1, VEGFC, VLDLR, VPS26B, VPS52, VRK3, VSIG2, VTI1B, VWA3B, VWA5A, VWCE, VXN, WDR31, WDR73, WDR76, WDR83OS, WDR86, WNT10A, WSCD1, XPOT, XRCC2, XRCC5, XYLB, YBEY, YEATS4, YIF1B, ZBTB24, ZBTB48, ZBTB8B, ZC2HC1A, ZC3H8, ZCWPW1, ZDHHC13, ZKSCAN2, ZNF174, ZNF177, ZNF184, ZNF202, ZNF205, ZNF227, ZNF23, ZNF263, ZNF268, ZNF277, ZNF283, ZNF311, ZNF317, ZNF34, ZNF414, ZNF45, ZNF518B, ZNF684, ZNF703, ZNF740, ZNF786, ZP2, ZPR1, ZSCAN12, ZSCAN26, ZUP1, ZWILCH, ZWINT
